Paper: PMC4401626
Gene lists read by software from the paper's tables and supplementary files (Rummagene). Names were converted to human gene symbols, whatever the organism studied; row order is not kept.

Column: v1.xml-Table_2-Gene
Genes (9): BRAF, CDKN2A, GNAS, KRAS, PIK3CA, RNF43, SMAD4, TP53, VHL
